Paper: PMC7507641
Gene lists read by software from the paper's tables and supplementary files (Rummagene). Names were converted to human gene symbols, whatever the organism studied; row order is not kept.

Column: 12866_2020_Article_1977.nxml--Unnamed_0; 12866_2020_1977_MOESM1_ESM.docx-4-
Caption: on the endophytic bacterial community in the roots of medicinal licorices (Fig. 9, Table **5**)  Results for db-RDA testing effects of soil physicochemical properties, leaf nutrients and bioactive compounds on the composition and distribution of bacterial community in licorice rootSOMSTNSTPSTKSNNSANTSPWCPOCPTNPTPPTKCFGlAGTFLI
Genes (9): GRHL3, PTK2B, NAA50, CFTR, POMC, PTN, TGM1, EEF1A2, SNN
